Paper: PMC6233925
Source: Rummagene, which extracts columns of genes from supplementary tables. Genes are given as human symbols even where the study used another organism, and not in the table's order.

Column: ppat.1007389.s002.xlsx-ENCODE_CHIP_comparison-Appendix_S2_Comparison_of_ENCODE_and_CHART_datasets
Caption: shading represents the extent of overlap between the datasets. Detailed data are shown in **S2 Appendix**  Comparison of ENCODE and CHART datasets.(XLSX)  Click here for additional data file
Genes (159): NANOG BRCA1 HDAC2 HDAC1 NR2C2 NR3C1 CHD1 CTBP2 NFE2 TAF1 BCLAF1 PAX5 GATA1 SMARCB1 MEF2C CBX3 ELK4 BHLHE40 MAZ FOXA1 SP2 E2F6 POLR3G SIX5 MEF2A NR2F2 ETS1 NFATC1 CTCFL FOXP2 ESRRA ZEB1 ZKSCAN1 SPI1 TRIM28 ELF1 ARID3A ZNF217 EGR1 BCL3 RFX5 MYBL2 POLR2A MBD4 IRF3 NELFE IKZF1 BCL11A CHD2 HMGN3 TCF3 MAFF ZZZ3 RAD21 JUN USF2 WRNIP1 BACH1 RCOR1 PRDM1 KDM5A IRF4 MAFK SIN3A SUZ12 STAT2 SMARCA4 ZNF143 PML SAP30 E2F4 GTF2B EZH2 TEAD4 HNF4A POU5F1 HDAC6 YY1 SREBF1 GTF2F1 RUNX3 FOSL1 ZNF274 SIRT6 GATA3 JUNB ATF2 REST ZBTB33 SETDB1 GATA2 MYC ESR1 SRF SP4 TFAP2A ELK1 GTF3C2 STAT3 POU2F2 PBX3 PHF8 BRF2 TAL1 FOS ATF1 STAT1 RXRA HNF4G FOXM1 TBP JUND CCNT2 IRF1 BATF THAP1 MXI1 TFAP2C TCF7L2 USF1 EP300 RBBP5 MAX KDM5B GABPA PPARGC1A TBL1XR1 ATF3 NRF1 BDP1 E2F1 EBF1 CEBPB FOXA2 CREB1 ZBTB7A SMC3 FOXK1 HDAC8 POLR3A STAT5A RELA HSF1 SP1 CTCF NFIC SUPT20H MTA3 TCF12 FOSL2 SMARCC1 BRF1 NFYA UBTF NFYB TAF7 SMARCC2 CEBPD ZNF263
